Paper: PMC12751672
Gene lists read by software from the paper's tables and supplementary files (Rummagene). Names were converted to human gene symbols, whatever the organism studied; row order is not kept.

Column: 13018_2025_Article_6443.nxml-Table_1-Genes
Genes (9): ACE, MMP13, ACAN, GAPDH, COL2A1, ACE2, AGTR1, ADAMTS5, IL6
